Paper: PMC7673849
Source: Rummagene, which extracts columns of genes from supplementary tables. Genes are given as human symbols even where the study used another organism, and not in the table's order.

Column: ad-11-6-1608.nxml--Unnamed_0
Caption: The sub-cellular localization, enzymatic activity, and main targets of each sirtuin are shown in **Table 1**  Established biochemical and functional features of human sirtuinsSIRT1SIRT2SIRT3SIRT4SIRT5SIRT6SIRT7
Genes (7): SIRT1, SIRT2, SIRT3, SIRT4, SIRT5, SIRT6, SIRT7
